Gene lists read by software from the paper's tables and supplementary files (Rummagene). Names were converted to human gene symbols, whatever the organism studied; row order is not kept.

Genes (102): ABL2 AKT2 AMOTL1 ANKRD29 ANLN ARHGDIA ASH1L ATG9A ATXN7L3B BBC3 C11orf24 CACNA1C CARM1 CBX6 CCNT1 CD180 CDC25A CDC42 CDC7 CDX2 CLDN1 CLSPN CLU CNKSR3 CPEB3 CPSF7 CRYBG1 CTDSPL CUL2 DIAPH1 DNMT3A E2F5 ENTPD1 FBRS FBXL20 FEM1B FMNL3 GARIN1A HBP1 HOXA10 HSPD1 INSIG1 ITGA2 ITGA6 ITGB1 KCTD15 KIF5B KLF4 KMT2D LAMA2 LPL MINK1 MTFR1L MYB NASP NAV3 NCKAP1 NETO2 ORC4 OTUD4 P3H1 PAN2 PHACTR2 PHC3 PHETA2 PHLPP2 PIM1 PLAG1 POGK PPIG PPM1D QKI RAD23B REL RIF1 RNF138 ROBO1 SCOC SEC31A SESTD1 SHOC2 SIDT2 SLC22A7 SLC25A22 SLC2A3 SLC30A10 SNTB2 SOX5 SYNCRIP TESPA1 TET2 TET3 TGFBR3 TLK1 TNFAIP3 TPM3 UBE2V1 UBN2 USP15 WEE1 WNK3 ZBTB34
Column: Table7.XLSX-Foglio1-EV-miRNAs_down-regulated_target_n_102
Caption: Click here for additional data file

Genes (101): ABL2 AKT2 AMOTL1 ANKRD29 ANLN ARHGDIA ASH1L ATG9A ATXN7L3B BBC3 C11orf24 CACNA1C CARM1 CBX6 CCNT1 CD180 CDC25A CDC42 CDC7 CDX2 CLDN1 CLSPN CLU CNKSR3 CPEB3 CPSF7 CRYBG1 CTDSPL CUL2 DIAPH1 DNMT3A E2F5 ENTPD1 FBRS FBXL20 FEM1B FMNL3 GARIN1A HBP1 HOXA10 HSPD1 INSIG1 ITGA6 ITGB1 KCTD15 KIF5B KLF4 KMT2D LAMA2 LPL MINK1 MTFR1L MYB NASP NAV3 NCKAP1 NETO2 ORC4 OTUD4 P3H1 PAN2 PHACTR2 PHC3 PHETA2 PHLPP2 PIM1 PLAG1 POGK PPIG PPM1D QKI RAD23B REL RIF1 RNF138 ROBO1 SCOC SEC31A SESTD1 SHOC2 SIDT2 SLC22A7 SLC25A22 SLC2A3 SLC30A10 SNTB2 SOX5 SYNCRIP TESPA1 TET2 TET3 TGFBR3 TLK1 TNFAIP3 TPM3 UBE2V1 UBN2 USP15 WEE1 WNK3 ZBTB34
Column: Table7.XLSX-Foglio1-Unnamed_1
Caption: Click here for additional data file

Genes (161): ACTG1 ACTR2 ACVR2A AGO1 AKAP11 AKT2 APP ARIH1 ATG9A AVL9 BAG4 BBC3 BCL2 BTRC BZW1 C2orf42 CACNA1C CASK CCND1 CCND2 CCNE1 CCNT1 CCNT2 CD180 CDC37L1 CDC42 CDC7 CDV3 CHEK1 CLDN1 COP1 CPEB3 CPNE1 CREB1 CREG1 CRLF3 CRYBG1 CSMD1 CTNNB1 CYLD CYP26B1 DICER1 DNMT3A EFNB2 EPHA4 ETNK1 FBRS FEM1B FGF2 FMNL3 GARIN1A GATAD2A GNAT1 GPCPD1 HBP1 HNRNPA2B1 HSPA8 HSPE1-MOB4 INSIG1 IPPK ITGA6 ITGB1 KATNAL1 KCTD15 KDR KIF21A KLF4 KPNA1 LAMA2 LAMC1 LPL LSM11 LSS LURAP1L LUZP1 MAFK MIB1 MINK1 MLLT6 MTHFR NASP NAV3 NCOA6 NOL4L NOTCH2 NR2C2 NR4A3 NUFIP2 OCRL ORC4 OTUD4 P3H1 PABIR2 PAGR1 PAN2 PEDS1-UBE2V1 PEX13 PHACTR2 PHETA2 PLAG1 PPM1D PPP1R11 PRKCD PSKH1 PTPRD PURA QKI RAB3IP RASSF5 REL RFK RNF138 ROBO1 RPRD1B RPRD2 RUNX1T1 SBNO1 SEC31A SEC61A1 SERBP1 SH3BGRL2 SHOC2 SLC22A7 SLC30A10 SLC9A6 SMAD3 SMAD7 SMURF1 SNCG SNX11 SOCS5 SON SRPRA STX17 SYNCRIP TAB3 TAOK1 TBL1XR1 TCF3 TESPA1 TET2 TET3 TMEM135 TNFAIP3 TNRC6B TRIM2 TRIM35 TSPAN33 U2SURP UBE2V1 VCL VEGFA VPS33B VPS4A WIPI2 YTHDC1 YWHAQ ZBTB34 ZMYND11 ZNF275 ZNF502
Column: Table4.XLSX-Foglio1-t-miRNAs_up-regulated_target_n_161; Table4.XLSX-Foglio1-Unnamed_1
Caption: Click here for additional data file

Genes (246): AAK1 ABCA1 ABHD2 ADARB1 AGFG2 AGO1 AGO3 AKTIP ANKH ANKRD33B ANKRD50 AP1G1 APP ARAP2 ARID4B ASB1 ATG14 ATG16L1 ATP2B1 ATXN1 B2M BBX BCL2L2 BNIP2 BRMS1L BTN3A1 BTN3A2 CADM2 CAPRIN2 CBX5 CCP110 CCSER2 CDKN1A CELSR3 CEP43 CEP97 CFL2 CHIC1 CLIP4 CMTR2 CPEB4 CRCP CROT CSDE1 CTNNB1 CTSA DAB2 DCBLD2 DDHD1 DDOST DNAJB6 DNAL1 DPYSL2 DSTYK DUSP2 DYNC1LI2 DYRK2 E2F2 E2F3 E2F5 EGLN3 EIF2S1 EIF4G2 ELAVL2 ELMOD1 EMSY ENPP5 ENTPD4 EPB41L5 ESR1 ETV1 F2RL3 FBXO10 FBXO48 FER FGD6 FHIT FMNL3 FNDC3B FOXJ3 GAB1 GABPB1 GBF1 GDPD5 GLO1 GNB5 GNS HMGB3 HYCC2 IGF1R ITGB8 KATNAL1 KCNB1 KIAA0513 KLHL15 KLHL28 KMT2A KMT2B KMT5B KRAS LCOR LDLR LLPH LPIN1 LRIT3 LRP12 LRPAP1 LZIC MAP3K12 MAP3K2 MAP3K8 MAP7 MAPK7 MAPK9 MAPRE3 MAPT MCL1 MECP2 MFN1 MFN2 MFSD8 MIMS1 MKRN1 MOSMO MTF1 MTMR3 MXI1 MYLIP NAPEPLD NETO2 NFATC2IP NIN NPAT NR2C2 NRIP3 NSD2 NUFIP2 OGA OSTM1 OXR1 PAFAH1B1 PANK3 PBXIP1 PGM2L1 PKD2 PKNOX1 PLAG1 PLAGL2 PLEKHM1 PLEKHM3 PLS1 PLXNA1 PNPO POFUT1 POLQ PPP1R12B PPP6C PRDM1 PRKACB PRRG1 PTGS1 PTPRO PUDP QKI RAB5B RACGAP1 RBL1 RBL2 RBM12B RGMB RGS6 RLIM RND3 RNF145 RORA RPF2 RUNX1 RUNX3 SACS SAMD8 SAMTOR SCAMP2 SECISBP2L SEPTIN2 SERF1A SERF1B SESN3 SHOC2 SLC16A9 SLC22A23 SLC25A25 SLC4A7 SLK SOCS6 SOX4 SSH2 STAT3 STK17B STOX2 STX6 TBC1D17 TCF4 TET3 TGFBR2 TMEM131L TMEM167A TMEM200C TMEM242 TMEM267 TNKS2 TNRC6A TP53INP1 TRIM37 TRIM44 TRIM71 TRIM8 TTC9 TTPAL TXLNA UBE3C UBXN2A UNK USH1G USP28 USP32 VPS26A VPS53 WAC WDR37 WDR82 WEE1 WIPF2 XIAP YES1 YOD1 ZBTB37 ZBTB44 ZBTB6 ZC3H12C ZFYVE26 ZNF280B ZNF385A ZNF532 ZNF805 ZNFX1 ZRANB1
Column: Table6.XLSX-Foglio1-EV-miRNAs_up-regulated_target_n_246
Caption: Click here for additional data file

Genes (246): AAK1 ABCA1 ABHD2 ADARB1 AGFG2 AGO1 AGO3 AKTIP ANKH ANKRD33B ANKRD50 AP1G1 APP ARAP2 ARID4B ASB1 ATG14 ATG16L1 ATP2B1 ATXN1 B2M BBX BCL2L2 BNIP2 BRMS1L BTN3A1 BTN3A2 CADM2 CAPRIN2 CBX5 CCP110 CCSER2 CDKN1A CELSR3 CEP43 CEP97 CFL2 CHIC1 CLIP4 CMTR2 CPEB4 CRCP CROT CSDE1 CTNNB1 CTSA DAB2 DCBLD2 DDHD1 DDOST DNAJB6 DNAL1 DPYSL2 DSTYK DUSP2 DYNC1LI2 DYRK2 E2F2 E2F3 E2F5 EGLN3 EIF2S1 EIF4G2 ELAVL2 ELMOD1 EMSY ENPP5 ENTPD4 EPB41L5 ESR1 ETV1 F2RL3 FBRS FBXO10 FBXO48 FER FGD6 FHIT FMNL3 FNDC3B FOXJ3 GAB1 GABPB1 GBF1 GDPD5 GLO1 GNB5 GNS HMGB3 HYCC2 IGF1R ITGB8 KATNAL1 KCNB1 KIAA0513 KLHL15 KLHL28 KMT2A KMT5B KRAS LCOR LDLR LLPH LPIN1 LRIT3 LRP12 LRPAP1 LZIC MAP3K12 MAP3K2 MAP3K8 MAP7 MAPK7 MAPK9 MAPRE3 MAPT MCL1 MECP2 MFN1 MFN2 MFSD8 MIMS1 MKRN1 MOSMO MTF1 MTMR3 MXI1 MYLIP NAPEPLD NETO2 NFATC2IP NIN NPAT NR2C2 NRIP3 NSD2 NUFIP2 OGA OSTM1 OXR1 PAFAH1B1 PANK3 PBXIP1 PGM2L1 PKD2 PKNOX1 PLAG1 PLAGL2 PLEKHM1 PLEKHM3 PLS1 PLXNA1 PNPO POFUT1 POLQ PPP1R12B PPP6C PRDM1 PRKACB PRRG1 PTGS1 PTPRO PUDP QKI RAB5B RACGAP1 RBL1 RBL2 RBM12B RGMB RGS6 RLIM RND3 RNF145 RORA RPF2 RUNX1 RUNX3 SACS SAMD8 SAMTOR SCAMP2 SECISBP2L SEPTIN2 SERF1A SERF1B SESN3 SHOC2 SLC16A9 SLC22A23 SLC25A25 SLC4A7 SLK SOCS6 SOX4 SSH2 STAT3 STK17B STOX2 STX6 TBC1D17 TCF4 TET3 TGFBR2 TMEM131L TMEM167A TMEM200C TMEM242 TMEM267 TNKS2 TNRC6A TP53INP1 TRIM37 TRIM44 TRIM71 TRIM8 TTC9 TTPAL TXLNA UBE3C UBXN2A UNK USH1G USP28 USP32 VPS26A VPS53 WAC WDR37 WDR82 WEE1 WIPF2 XIAP YES1 YOD1 ZBTB37 ZBTB44 ZBTB6 ZC3H12C ZFYVE26 ZNF280B ZNF385A ZNF532 ZNF805 ZNFX1 ZRANB1
Column: Table6.XLSX-Foglio1-Unnamed_1
Caption: Click here for additional data file

Genes (35): ABCA1 ABHD2 ADAM12 BCAS3 BCL2L1 BTBD2 CASTOR2 CDK16 CLU CROT DCAF7 EPHB3 FGF1 FOXP1 GLCCI1 GRWD1 HADHB NF2 PDE1B PEX5L PPP1R9A RBM20 ROS1 SATB2 SLC27A4 SMO SP1 TRPC4AP UBE4A USH1G ZC3H12C ZNF208 ZNF281 ZNF394 ZNF772
Column: Table5.XLSX-Foglio1-t-miRNAs_down-regulated_target_n_35; Table5.XLSX-Foglio1-Unnamed_1
Caption: Click here for additional data file

Paper: PMC9459384
